Paper: PMC12326188
Source: Rummagene, which extracts columns of genes from supplementary tables. Genes are given as human symbols even where the study used another organism, and not in the table's order.

Column: JEV2-14-e70146-s001.docx-2-Antibody
Genes (16): CD63, AGO2, TGFBI, SDCBP, AKT1, SCPEP1, PCNA, TSG101, CD9, PTK2, CD44, PCSK9, VIM, SPP1, CANX, GAPDH
